Gene lists read by software from the paper's tables and supplementary files (Rummagene). Names were converted to human gene symbols, whatever the organism studied; row order is not kept.

Genes (70): ACAA1, AGL, ANO10, ATF5, AURKA, AURKB, BIRC5, BMP4, CAT, CCL2, CCNA2, CCNB1, CCNB2, CDC20, CDK1, CHEK2, COL1A1, COL4A1, CXCL2, DUSP6, EGR1, EZH2, FAT1, FOS, GADD45A, GADD45B, GHR, GMNN, GSTZ1, H2BC12, H2BC21, HSPB1, ID2, IGF2BP2, IGFBP3, KIF20A, LAGE3, MCM3, MELK, MSRA, MYBL2, NCAPD2, NFIL3, NT5DC2, NUSAP1, P4HA2, PAFAH1B3, PDGFA, PHGDH, PLOD3, PLP2, PPOX, PSMD4, RFX5, RPL39L, RRS1, SERPINE1, SFN, SPP1, SQSTM1, STMN1, SUV39H1, TARBP1, TLR4, TOP2A, TRIB1, TXNRD1, UBE2C, VPS72, ZFP36
Column: elife-71880-supp5.xlsx-Sheet1-Supplementary_file_5_A_summary_of_four_query_signatures_used_for_benchmarking_signature_matching_methods
Caption: HCC signatures with different sizes generated from distinct data sets were utilized for benchmarking (**Supplementary file 5**)  A summary of four query signatures used for benchmarking signature matching methods

Genes (28): AURKA, AURKB, BIRC5, BUB1B, CCNA2, CCNB1, CCNB2, CDC20, CDC45, CDK1, CENPE, CHEK1, EPHA3, FGFR2, GHR, GSTZ1, IGFBP3, KIF14, KIF20A, KIF2C, MELK, PHGDH, PLK1, SPP1, TERT, TOP2A, TXNRD1, UBE2C
Column: elife-71880-supp5.xlsx-Sheet1-Unnamed_4

Genes (44): AURKA, AURKB, BIRC5, BUB1B, CCNA2, CCNB1, CCNB2, CCNE2, CCNF, CDC20, CDC25A, CDC45, CDK1, CDKN2A, CENPE, E2F2, EGF, EGR1, EZH2, FOS, GHR, GMNN, HOXA10, IGF2BP2, KIF14, KIF20A, KIF2C, MELK, MYBL2, NT5DC2, NUSAP1, ORC1, PLK1, POLE2, PTGS2, PYCR1, SFN, SOCS2, SPP1, STMN1, TERT, TOP2A, UBE2C, ZFP36
Column: elife-71880-supp5.xlsx-Sheet1-Unnamed_8

Genes (73): ACAA1, AGL, AURKA, AURKB, BIRC5, BUB1B, CBR3, CCNA2, CCNB1, CCNB2, CCNE2, CCNF, CDC20, CDC25A, CDC45, CDK1, CDKN2A, CENPE, CHEK1, COL4A1, CXCL2, DUSP6, E2F2, EGF, EGR1, EPHB2, EZH2, FOS, GADD45B, GHR, GMNN, GSTZ1, HOXA10, HSPB1, IGF2BP2, IGFBP3, IL1B, JUN, KIF14, KIF20A, KIF2C, LAMA3, MAPK13, MCM3, MELK, MYBL2, NT5DC2, NUSAP1, ORC1, PAFAH1B3, PDGFA, PHGDH, PLK1, PLP2, POLE2, PSRC1, PTGS2, PYCR1, RPL39L, SERPINE1, SFN, SOCS2, SPAG4, SPP1, STMN1, TARBP1, TBC1D31, TBXA2R, TERT, TOP2A, TRIB1, UBE2C, ZFP36
Column: elife-71880-supp5.xlsx-Sheet1-Unnamed_12

Genes (99): ABHD4, ASCC3, AURKA, AURKB, BAX, BIRC5, BLTP2, BMP4, CANT1, CCNA2, CCNB2, CCND1, CCNE2, CDC20, CDCA4, CHEK1, COASY, COL1A1, CPSF4, CRK, CTNNAL1, DAG1, DAXX, DCK, DNAJB6, DNMT3A, DRAP1, E2F2, EGR1, EIF4G1, FAM20B, FBXO21, FZD1, GMNN, GNB5, GNPDA1, GRN, H2BC21, IFNAR1, IGFBP3, IKBKE, IPO13, KIF14, KIF20A, KIF2C, LAGE3, LAP3, LBR, LRRC41, MAMLD1, MAPK9, MBNL2, MCM3, MELK, MPZL1, MVP, MYO10, NFKBIA, NRIP1, NT5DC2, NUDCD3, NUP93, NUSAP1, NVL, PAFAH1B3, PCNA, PLA2G4A, PLOD3, PNKP, PPOX, PRKCD, PSMD2, PSMD4, PWP1, RAD51C, RAD9A, RAI14, RFC2, RFX5, RHEB, SCARB1, SHC1, SPRED2, SPTAN1, STAT3, STMN1, STX4, SUV39H1, TARBP1, THAP11, TIMELESS, TLR4, TMCO1, TOP2A, TP53BP1, TRAM2, TRIB1, TXNRD1, ZNF586
Column: elife-71880-supp7.xlsx-Sheet1-Supplementary_file_7_The_list_of_genes_in_Sig_evo
Caption: of 82 ascending genes and 18 descending genes, which was then named as Sigevo (**Supplementary file 7**)  The list of genes in Sig(evo)

Paper: PMC8893721
